Paper: PMC4391141 (part 1 of 3)
Gene lists read by software from the paper's tables and supplementary files (Rummagene). Names were converted to human gene symbols, whatever the organism studied; row order is not kept.

Column: 13567_2015_172_MOESM10_ESM.xls-Additional_file_10-Unnamed_3
Genes (1793): ABCB9, ABCC10, ABCC5, ABCE1, ABHD4, ABI1, ABI3BP, ABRAXAS2, ABTB3, ACAP2, ACSL1, ACSL4, ACTA1, ACTN1, ACVR1B, ACVR1C, ACVR2A, ACVR2B, ADAM11, ADAM19, ADAMTS18, ADAMTS5, ADAMTS6, ADAMTS8, ADAMTS9, ADAMTSL3, ADARB1, ADCY1, ADCY3, ADCY9, ADD3, ADGRB3, ADGRL2, ADIPOR2, ADM, ADO, ADRB2, ADRB3, AFF2, AFTPH, AGFG1, AGO1, AGO3, AGO4, AGPAT4, AGTR1, AHCTF1, AHCYL2, AHR, AICDA, AKAP10, AKAP13, AKAP6, AKAP7, AKIRIN1, AKT3, ALCAM, AMBRA1, AMER1, AMOT, ANGPTL2, ANK3, ANKFY1, ANKHD1, ANKRD12, ANKRD13B, ANKRD13C, ANKRD40, ANKRD50, ANO1, ANO4, ANP32E, ANTXR2, AP1AR, AP1G1, AP1S1, APBB3, APC, APPBP2, ARF4, ARFGEF1, ARFGEF2, ARHGAP20, ARHGAP21, ARHGEF12, ARHGEF15, ARHGEF7, ARID1A, ARID1B, ARID2, ARID3B, ARID4A, ARID4B, ARK2C, ARL15, ARL5A, ARL5B, ARNT, ARNT2, ARPP19, ARRDC3, ARRDC4, ARSJ, ARVCF, ASAP1, ASB1, ASB7, ASIC1, ASIC2, ASPH, ASXL1, ATG5, ATOSA, ATOSB, ATP11C, ATP1B1, ATP2A2, ATP2B1, ATP2B2, ATP5MC1, ATP8B1, ATRN, ATRX, ATXN1, ATXN2, ATXN3, AWAT2, B4GALT1, BACE1, BACH1, BACH2, BAHD1, BAIAP2, BAZ2A, BAZ2B, BCAT1, BCL11A, BCL11B, BCL2L1, BCL2L11, BCL9, BCORL1, BDNF, BEGAIN, BEND3, BHLHE22, BHLHE40, BICD2, BICDL1, BIN3, BIRC6, BLMH, BLOC1S6, BMF, BMI1, BMPR2, BOC, BPNT2, BPTF, BRD1, BRD3, BRD4, BRPF3, BRWD1, BRWD3, BSDC1, BTBD10, BTBD3, BTBD7, BTG2, BZW1, BZW2, C1QTNF6, C1orf21, C2CD5, C3orf70, C5orf15, C5orf24, C6orf62, CACFD1, CACNA1C, CACNA1I, CACNA2D2, CACNB2, CACNB3, CACNG2, CACUL1, CADM2, CALCR, CALD1, CALM1, CALU, CAMK1D, CAMK2G, CAMK2N1, CAMKK2, CAMSAP1, CAMTA1, CAPN6, CAPN7, CAPZA1, CARD11, CARHSP1, CARM1, CASKIN1, CASP3, CASZ1, CAV2, CBFA2T3, CBFB, CBLB, CBLN4, CBX4, CBX7, CCAR1, CCDC117, CCDC43, CCDC6, CCN1, CCND2, CCNJ, CCNJL, CCNT2, CCNYL1, CCR7, CCSER2, CD200R1, CD2AP, CD4, CD47, CD69, CDC14A, CDC25A, CDC34, CDC42, CDC42BPA, CDC42EP3, CDC42SE2, CDC73, CDCA7L, CDH13, CDH22, CDIN1, CDK19, CDK6, CDKN1B, CDKN1C, CDKN2AIP, CDON, CDV3, CDYL, CEBPB, CELF6, CEMIP, CEMIP2, CEP120, CEP164, CEP350, CEP41, CERCAM, CFAP251, CGNL1, CHAF1A, CHAMP1, CHD1, CHD4, CHD6, CHD7, CHD9, CHFR, CHKB, CHM, CHRD, CHST8, CHSY1, CHSY3, CIB2, CILK1, CKAP4, CLASP1, CLCN5, CLDN1, CLDN11, CLDN12, CLIP1, CLIP3, CLK2, CLK3, CLP1, CLVS2, CMPK1, CNIH1, CNN3, CNNM2, CNOT2, CNOT6, CNOT8, CNPPD1, CNR1, CNTN2, CNTN4, CNTNAP2, CNTNAP3, COIL, COL11A1, COL12A1, COL14A1, COL15A1, COL16A1, COL19A1, COL1A1, COL1A2, COL22A1, COL24A1, COL2A1, COL3A1, COL4A1, COL4A2, COL4A3, COL4A4, COL4A5, COL5A1, COL5A2, COL5A3, COL6A3, COL7A1, COL9A1, COMMD2, CORO1C, CORO6, CPA4, CPD, CPEB1, CPEB2, CPEB3, CPEB4, CPM, CPNE2, CPNE8, CPS1, CREB1, CREBRF, CREBZF, CRIM1, CRISPLD1, CRY2, CSF1R, CSMD3, CSNK1A1, CSNK1G1, CSNK1G2, CTDSPL, CTDSPL2, CTNNBIP1, CTNND2, CTNS, CTTNBP2NL, CUL3, CX3CL1, CYP19A1, CYP26B1, CYP46A1, CYTH3, DAAM1, DAB2IP, DACH1, DAG1, DAGLA, DAZAP1, DAZAP2, DBN1, DBT, DCAF6, DCAF7, DCBLD2, DCLK1, DCLRE1B, DCP2, DCUN1D1, DCUN1D3, DCX, DDI2, DDIT4, DDX17, DDX19A, DDX19B, DDX3X, DENND6A, DERL1, DGKD, DGKH, DHX15, DHX57, DIAPH2, DICER1, DIO2, DIP2B, DIRAS1, DKK2, DLG2, DLGAP2, DLL1, DLST, DMD, DMRT3, DMXL1, DNAJB12, DNAJB7, DNAJB9, DNAJC13, DNAJC14, DNAJC30, DNM3, DNMT3A, DNMT3B, DOCK10, DOCK3, DOCK4, DOCK7, DOCK9, DOLPP1, DOP1A, DORIP1, DPF2, DPP10, DPP3, DPY19L3, DPYSL2, DPYSL4, DTX2, DUS2, DUSP10, DUSP16, DUSP2, DUSP4, DUSP5, DUSP9, DYNC1I1, DYNC1LI1, DYNC1LI2, DYNLT3, DYRK1A, DYRK3, DZIP1, E2F5, E2F6, E2F7, EBF3, EDC3, EDEM1, EDEM3, EED, EFHD2, EFNB2, EGR2, EGR3, EHBP1, EHD2, EIF3A, EIF3J, EIF4A2, EIF4E2, EIF4EBP2, EIF4G3, EIF5A2, ELAVL2, ELF2, ELL2, ELMO1, ELMO2, ELMOD1, ELOVL4, ELOVL5, ELP1, EML4, EML5, EMP1, EN1, EN2, EOGT, EP300, EPB41L1, EPC2, EPG5, EPHA3, EPHA4, EPHA8, ERC2, ERCC6, ERGIC2, ERP44, ESR1, ESRRG, ETF1, ETNK2, ETS1, ETV6, EXOC5, EYA4, FAM110B, FAM135A, FAM13B, FAM167A, FAM168B, FAM241A, FAM3C, FAM53C, FAM76A, FANCI, FAR1, FASLG, FAT2, FBN1, FBN2, FBXL12, FBXL2, FBXO10, FBXO11, FBXO28, FBXO30, FBXO33, FBXW7, FBXW9, FCHO2, FERMT2, FGD6, FGF11, FGF7, FGFR3, FHIP1B, FHIP2A, FHIP2B, FIGN, FKBP1A, FLRT2, FLRT3, FMNL2, FMR1, FNDC3A, FNDC3B, FNIP1, FOS, FOXA1, FOXJ2, FOXK1, FOXN2, FOXN3, FOXP1, FRAS1, FRMD4A, FRY, FSTL1, FUT8, FXR1, FZD4, FZD8, G3BP2, GAB1, GAB2, GABBR2, GABRA1, GABRB3, GAL3ST3, GALE, GALNT1, GALNT13, GALNT15, GALNT2, GALNT3, GALNT7, GAN, GAP43, GAPVD1, GARRE1, GAS7, GATA2, GATA6, GATAD2B, GATM, GCNT4, GDF6, GDPD1, GDPD5, GGA3, GHITM, GID4, GIPC1, GKAP1, GLCCI1, GLCE, GLI3, GLIS2, GLS, GMFB, GNAI2, GNAI3, GNAL, GNAO1, GNAS, GNB1, GNG12, GNG5, GNPTAB, GNS, GOLGA1, GOLGA3, GOLGA4, GOLGA7, GOLGA8A, GOLPH3L, GOLT1B, GPAM, GPBP1, GPBP1L1, GPD1L, GPD2, GPM6B, GPR137, GPR158, GPR22, GPR37, GPR85, GPX7, GRAMD2B, GRB10, GREM1, GRHL2, GRIA2, GRIA3, GRIK2, GRIK3, GRK2, GRM1, GRM4, GRM5, GSE1, GTF2I, GUCY1A2, GYG1, H3-3A, H3-3B, HAND1, HAPLN1, HAPSTR1, HAS3, HBEGF, HBP1, HCN3, HCN4, HDAC4, HDIP1, HECA, HECTD2, HECW1, HELLS, HERPUD2, HEY2, HIC2, HIF1A, HIF3A, HIPK1, HIPK3, HIVEP1, HIVEP2, HLF, HMCN1, HMGCR, HMGCS1, HMGN3, HNF4G, HNRNPA1, HNRNPA3, HNRNPUL1, HOOK1, HOXA1, HOXA11, HOXA9, HOXB3, HOXB5, HOXC10, HOXC11, HOXC4, HOXC8, HOXD1, HOXD10, HPCAL4, HS3ST2, HS3ST3B1, HSP90B1, HTR4, HTR7, HYCC2, ICMT, IFI30, IGDCC3, IGDCC4, IGF1, IGF1R, IGF2BP1, IGF2BP2, IGF2BP3, IGSF11, IKBKE, IKZF1, IL10, IL13, IL1A, ILF3, IMPDH1, INA, INHBB, INO80, INPP5A, INPP5E, INSIG1, INSM1, INSYN2A, INTS2, INTS6, IPO11, IPO8, IQSEC2, IREB2, IRF2BPL, IRS2, IRX5, ISL1, ITCH, ITGA3, ITGA5, ITGA6, ITGAV, ITGB1, ITGB3, ITGB8, ITK, ITPKB, ITPR1, ITSN1, JADE1, JADE2, JAG1, JARID2, JAZF1, JOSD1, KANK1, KANSL1, KAT2B, KATNBL1, KBTBD2, KBTBD8, KCMF1, KCNA3, KCNC2, KCND2, KCNIP2, KCNIP3, KCNJ2, KCTD17, KCTD21, KCTD5, KCTD9, KDM2A, KDM2B, KDM3A, KDM3B, KHDRBS1, KHDRBS2, KIAA0408, KIAA1217, KIF16B, KIF26B, KIF3B, KIRREL1, KIT, KLC1, KLF12, KLF13, KLF15, KLF3, KLF4, KLF6, KLF9, KLHL14, KLHL2, KLHL24, KLHL25, KLHL42, KLHL5, KMT2A, KMT5A, KMT5B, KMT5C, KPNA1, KPNA4, KPNB1, KRAS, KSR2, LAMC1, LARP4, LARP4B, LASP1, LBR, LCLAT1, LCOR, LCORL, LDHA, LDLRAD4, LEF1, LEMD3, LEP, LGI2, LGR4, LHFPL6, LHX6, LIFR, LIMD2, LIMK2, LIN28A, LIN28B, LIN7C, LMNB1, LMO1, LMO3, LONRF1, LOXL3, LOXL4, LPAR4, LPCAT1, LPL, LPP, LRATD2, LRBA, LRIG1, LRIG2, LRIG3, LRP12, LRP1B, LRRC32, LRRC59, LRRC8D, LRRFIP1, LRRN1, LSM11, LTN1, LUC7L3, LUZP1, LYSMD1, LYST, MACIR, MAGI2, MAMDC2, MAN2A1, MAP1A, MAP1B, MAP2, MAP2K1, MAP2K4, MAP3K10, MAP3K14, MAP3K3, MAP3K9, MAP4K3, MAP4K4, MAPK1, MAPK10, MAPK4, MAPK6, MAPKAP1, MARCHF5, MARCHF7, MARF1, MARK1, MASP1, MAT1A, MAT2A, MATR3, MB21D2, MBNL1, MBNL2, MBOAT2, MCL1, MDFI, MDGA1, MDGA2, MEAF6, MECP2, MED12L, MED17, MED8, MEF2D, MEGF9, MEIS2, MET, METAP1, MEX3B, MEX3C, MFAP2, MFAP3, MGAT4A, MGLL, MID1IP1, MIDEAS, MIDN, MIEF1, MIER2, MIER3, MIGA2, MIP, MIPOL1, MITF, MKNK1, MLF1, MLLT3, MMP14, MNT, MOB3C, MORF4L1, MORF4L2, MOSPD1, MSL2, MSTN, MTCL1, MTMR12, MTMR3, MTMR4, MTMR9, MTOR, MTPN, MTURN, MYB, MYBL1, MYBL2, MYC, MYCN, MYH10, MYLIP, MYO10, MYO1B, MYO1D, MYO1F, MYO5A, MYRF, MYRIP, N4BP1, N4BP2L1, NAA15, NAA25, NAA30, NAA40, NAA50, NAALADL2, NAB1, NACC1, NANP, NAP1L5, NAPEPLD, NASP, NAV1, NAV2, NAV3, NCAN, NCOA2, NCOA3, NDFIP1, NDRG4, NDST1, NDST2, NEBL, NECAP1, NECTIN1, NEFL, NEFM, NET1, NEXMIF, NFAT5, NFATC4, NFIA, NFIB, NID2, NIPA1, NIPBL, NKAIN2, NKRF, NKTR, NLGN2, NLGN3, NLK, NME4, NME6, NMT1, NMT2, NOTCH1, NOVA1, NOX4, NPEPL1, NPEPPS, NPTN, NPTXR, NPY1R, NR1H2, NR2C2, NR3C1, NR3C2, NR4A2, NR4A3, NR6A1, NRARP, NRAS, NREP, NRIP1, NRIP3, NRK, NRN1, NRXN1, NRXN2, NRXN3, NSF, NSMAF, NSMCE2, NSMCE4A, NSMF, NTF3, NUDC, NUFIP2, NUMB, NUMBL, NUP50, NXT2, OBI1, OGT, OLIG3, ONECUT2, OPRM1, OSBP, OSBPL11, OSBPL3, OSBPL7, OSBPL8, OSGIN2, OSMR, OTUD4, OTUD7B, OXR1, OXSR1, OXTR, PABIR1, PACS1, PAFAH1B1, PAG1, PAIP1, PAIP2, PAK1, PALD1, PALLD, PALM2AKAP2, PALS1, PAM, PAN2, PAN3, PAPOLG, PAPPA, PARG, PAWR, PAXBP1, PBX3, PCDH11X, PCDH8, PCDH9, PCDHA1, PCDHA10, PCDHA11, PCDHA12, PCDHA13, PCDHA2, PCDHA3, PCDHA4, PCDHA5, PCDHA6, PCDHA7, PCDHA8, PCDHA9, PCDHAC1, PCDHAC2, PCGF2, PCGF3, PCMTD1, PCNP, PCSK7, PDCD10, PDE4A, PDE4D, PDGFB, PDGFC, PDGFRA, PDGFRB, PDIA6, PDIK1L, PDK4, PDPR, PDS5A, PDZD2, PEA15, PER1, PER2, PER3, PEX5, PEX5L, PGM1, PGM2L1, PGRMC1, PHAF1, PHETA1, PHF2, PHF20, PHF20L1, PHF21A, PHF3, PHF6, PHF8, PHLDA1, PHOX2B, PHTF2, PI15, PI4K2A, PI4K2B, PIAS3, PICALM, PIEZO2, PIGA, PIK3R3, PIKFYVE, PITPNA, PITPNM2, PKD2, PKIA, PKNOX1, PKNOX2, PKP4, PLA2G15, PLA2G3, PLAG1, PLAGL2, PLCB4, PLCG1, PLCL2, PLCXD3, PLD5, PLEC, PLEKHA1, PLEKHA3, PLEKHG6, PLEKHH1, PLEKHJ1, PLP1, PLP2, PLPP6, PLPPR4, PLS1, PLXNA1, PLXND1, PMEPA1, PMP22, PNKD, PNOC, PNRC2, POGLUT1, POGLUT2, POGZ, POLE4, POLR3D, POM121, PPARA, PPARD, PPARGC1A, PPFIA1, PPFIA3, PPIC, PPIP5K2, PPM1B, PPM1D, PPM1E, PPME1, PPP1CB, PPP1CC, PPP1R12A, PPP1R12B, PPP1R12C, PPP1R13B, PPP1R15B, PPP1R16B, PPP1R26, PPP1R3D, PPP2CA, PPP2R2A, PPP2R3A, PPP2R5A, PPP3CA, PPP3R1, PPP4R3B, PRDM2, PRELP, PRICKLE2, PRKAB2, PRKAR2B, PRKCB, PRKCD, PRKCE, PRKG1, PRLR, PROSER1, PRPF38B, PRRX1, PRTG, PSIP1, PSKH1, PSME3, PSME4, PTBP3, PTEN, PTGER4, PTP4A1, PTPN9, PTPRA, PTPRZ1, PUDP, PUM2, PURA, PURB, PXDN, QSER1, RAB11A, RAB11FIP2, RAB11FIP4, RAB15, RAB1A, RAB23, RAB2A, RAB30, RAB40C, RAB5IF, RAB6A, RAB6B, RAB6C, RAB8A, RAB8B, RABEP1, RABGEF1, RAC1, RAD21, RAF1, RALA, RALGAPA1, RALGAPB, RAN, RANBP10, RANBP2, RAP1B, RAP1GAP, RAP1GDS1, RAPGEF4, RAPGEF5, RAPGEFL1, RARA, RASGRP1, RASL10B, RAVER2, RB1, RBBP7, RBFOX1, RBM22, RBM24, RBM25, RBM38, RBM47, RBMS1, RBMS3, RBPMS2, RCBTB1, RCN2, RDH10, RDX, RELN, REPS2, RET, REV3L, RFX6, RFX7, RGMA, RGS16, RGS17, RGS3, RGS7BP, RHPN2, RICTOR, RIMBP2, RIMS3, RIMS4, RIN2, RIOK3, RLF, RMND5A, RND1, RND3, RNF103, RNF114, RNF123, RNF138, RNF139, RNF141, RNF144A, RNF145, RNF182, RNF19A, RNF220, RNF34, RNF38, RNF4, RNF41, RNF44, RNF7, RNMT, ROBO1, ROBO2, RORC, RPS6KA3, RPS6KB1, RPUSD2, RPUSD3, RRAS, RREB1, RSBN1, RSBN1L, RSPO2, RTF1, RTL3, RTL9, RTN3, RTN4, RUFY3, RUNX1, RYBP, S100PBP, S1PR1, SACS, SALL1, SAMHD1, SAR1A, SASH1, SATB1, SATB2, SCAF11, SCAMP5, SCD, SCG2, SCHIP1, SCML1, SCML2, SCN11A, SCN2B, SCN5A, SCOC, SCUBE3, SDC2, SDCBP, SEC24A, SEC24C, SEC61A1, SEL1L, SELENOS, SEMA3F, SEMA4C, SEMA4F, SEMA4G, SEMA5A, SEMA6A, SEMA6D, SENP1, SEPHS1, SEPTIN11, SEPTIN3, SERP1, SESTD1, SETD5, SETDB1, SFMBT1, SFPQ, SFRP2, SGCD, SGCZ, SGK1, SGK3, SGPP1, SH2B3, SH3BP5L, SH3D19, SH3PXD2A, SHANK2, SHC4, SHPRH, SHROOM2, SHTN1, SIK2, SIM2, SIN3B, SIPA1L2, SIRAL2, SIRT1, SIX2, SKI, SKIDA1, SKP1, SLAMF6, SLBP, SLC10A7, SLC12A2, SLC16A14, SLC16A7, SLC17A6, SLC1A2, SLC20A1, SLC24A4, SLC25A18, SLC25A24, SLC25A25, SLC25A27, SLC25A37, SLC26A9, SLC2A3, SLC2A4RG, SLC30A4, SLC31A1, SLC35D2, SLC38A2, SLC38A4, SLC38A9, SLC39A9, SLC44A1, SLC4A4, SLC4A7, SLC5A3, SLC6A1, SLC6A9, SLC71A2, SLC9A6, SLCO5A1, SLF2, SLITRK1, SLITRK2, SLITRK5, SMAD6, SMAD7, SMARCA4, SMARCA5, SMARCAD1, SMARCC1, SMIM15, SMIM3, SMPD3, SMS, SMTNL2, SMYD5, SNAP23, SNCA, SNCAIP, SNCB, SNN, SNTB2, SNX16, SNX24, SNX4, SOBP, SOCS1, SOCS3, SOCS4, SOCS6, SORCS1, SOST, SOWAHA, SOX11, SOX12, SOX13, SOX4, SOX5, SOX6, SP1, SP8, SPATA2, SPECC1L, SPEN, SPIRE1, SPOCK3, SPRED1, SPRY1, SPRY4, SPRYD4, SPSB4, SPTAN1, SPTLC2, SPTY2D1, SREK1IP1, SRF, SRPK2, SRSF6, SRSF7, SS18L1, SSH1, SSH2, SSX2IP, ST18, ST8SIA4, STAG2, STAM2, STARD13, STARD8, STAT5B, STC1, STIMATE, STK39, STK40, STON1, STRN3, STX17, STX1A, STX3, STXBP1, STYX, SUFU, SUMO2, SUN2, SURF4, SV2A, SVIL, SVOP, SWT1, SYBU, SYNE1, SYNGR1, SYNJ1, SYNPR, SYPL1, SYT1, SYT11, SYT13, SYT7, SYVN1, TAB2, TAB3, TAC1, TACC1, TAF4, TAF5, TAFA1, TAOK3, TARDBP, TBC1D1, TBC1D10B, TBC1D15, TBC1D4, TBL1X, TBL1XR1, TBPL1, TBX5, TCERG1, TCF12, TCF7, TCL1A, TDG, TEAD1, TEAD3, TEF, TENT4A, TENT4B, TERF1, TET1, TFAP2C, TFEB, TFEC, TFRC, TGFB3, TGFBI, TGFBR1, TGIF1, TGIF2, THAP10, THAP2, TIMCC, TIMM17B, TIMP3, TIPARP, TLE4, TLL1, TLN2, TLNRD1, TM9SF3, TMC7, TMCC1, TMED5, TMED9, TMEM109, TMEM121B, TMEM127, TMEM132A, TMEM169, TMEM183A, TMEM25, TMEM255A, TMEM263, TMEM43, TMEM65, TMEM94, TMTC3, TMX1, TNFRSF11B, TNFSF11, TNRC6A, TNRC6B, TOB1, TOB2, TOGARAM1, TOM1L1, TOMM20, TOX, TP53INP1, TP53INP2, TPR, TRAF3, TRAK2, TRHDE, TRIB1, TRIB2, TRIM2, TRIM37, TRIM63, TRIM67, TRIM71, TRIM9, TRIO, TRMT13, TRPM6, TRPS1, TSC1, TSC22D2, TSHZ1, TSHZ3, TSPAN14, TSPAN3, TSPAN7, TTC19, TTC7B, TTL, TTLL4, TTYH2, TTYH3, TUBB2A, TUBB2B, TULP4, TUSC2, U2SURP, UBE2B, UBE2H, UBE2J1, UBE3C, UBL3, UBLCP1, UBP1, UBQLN1, UBQLN2, UBR3, UGT8, UHRF2, ULK2, UPP2, USF3, USP28, USP31, USP32, USP33, USP34, USP38, USP42, USP6, UTRN, VAMP2, VAPB, VASH1, VASH2, VAT1, VCF1, VCPIP1, VDAC1, VEGFA, VEZF1, VGLL4, VOPP1, VPS25, VPS26A, VPS54, WAPL, WASF1, WDFY1, WDFY3, WDR26, WDR37, WDR47, WDR48, WEE1, WIPF2, WNT1, WNT2B, WRNIP1, WSB1, WWC1, WWP2, XKR6, XKR8, XYLT1, YBX3, YIPF4, YOD1, YPEL2, YTHDC1, YTHDF2, YTHDF3, YWHAB, YWHAE, YWHAG, YWHAZ, YY1, ZBTB10, ZBTB11, ZBTB18, ZBTB4, ZBTB40, ZBTB41, ZBTB46, ZBTB47, ZBTB5, ZC3H3, ZC3H6, ZCCHC3, ZDHHC17, ZDHHC23, ZDHHC5, ZDHHC7, ZDHHC8, ZEB2, ZER1, ZFAND5, ZFAND6, ZFHX3, ZFHX4, ZFP36, ZFP36L1, ZFP91, ZFPM2, ZFX, ZFYVE26, ZIC2, ZIC3, ZIC5, ZMAT2, ZMAT4, ZMYM2, ZMYM4, ZNF207, ZNF212, ZNF236, ZNF25, ZNF275, ZNF280B, ZNF281, ZNF282, ZNF287, ZNF318, ZNF346, ZNF354A, ZNF362, ZNF385A, ZNF395, ZNF468, ZNF512B, ZNF536, ZNF583, ZNF615, ZNF644, ZNF652, ZNF654, ZNF655, ZNF710, ZNF740, ZNF800, ZZEF1

Column: 13567_2015_172_MOESM10_ESM.xls-Additional_file_10-Unnamed_4
Genes (1272): ABCC9, ABCE1, ABHD4, ABI1, ABI3BP, ABRAXAS2, ABTB3, ACAP2, ACSL1, ACSL4, ACTN1, ACVR2A, ACVR2B, ADAM11, ADAM19, ADAMTS18, ADAMTS5, ADAMTS6, ADAMTS9, ADARB1, ADCY1, ADCY9, ADGRB3, ADGRL2, ADIPOR2, ADM, ADO, AFF2, AFTPH, AGFG1, AGO1, AGO3, AGO4, AGPAT4, AHCYL2, AHR, AKAP13, AKAP6, AKAP7, AKIRIN1, AKT3, AMER1, AMOT, ANK3, ANKHD1, ANKRD13B, ANKRD13C, ANKRD40, ANKRD50, ANO1, ANO4, AP1G1, APC, ARF4, ARFGEF2, ARHGAP18, ARHGAP21, ARHGEF12, ARHGEF7, ARID1A, ARID2, ARID4B, ARK2C, ARL5A, ARL5B, ARNT, ARNT2, ARPP19, ARRDC3, ARRDC4, ARSJ, ARVCF, ASAP1, ASB1, ASB7, ASCC3, ASIC1, ASIC2, ASPH, ATG5, ATOSA, ATP11C, ATP1B1, ATP2A2, ATP2B1, ATP2B2, ATP5MC1, ATRN, ATXN1, ATXN2, B4GALT1, BACE1, BACH2, BAHD1, BAIAP2, BAZ2A, BAZ2B, BCL11A, BCL11B, BCL2L11, BCL9, BCORL1, BEND3, BHLHE40, BICD2, BICDL1, BIRC6, BKGD, BLMH, BMF, BMI1, BMPR2, BPNT2, BPTF, BRD1, BRD4, BRPF3, BRWD1, BRWD3, BTBD10, BTBD3, BTBD7, BTG2, C1QTNF6, C1orf21, C2CD5, C3orf70, C5orf15, C5orf24, C6orf62, CACNA2D2, CACNB2, CACNB3, CACNG2, CADM2, CALCR, CALM1, CAMK1D, CAMK2G, CAMK2N1, CAMKK2, CAMTA1, CAPN6, CAPN7, CARD11, CARM1, CASKIN1, CASZ1, CAV2, CBFB, CBLB, CBX7, CCAR1, CCDC117, CCDC6, CCN1, CCNJ, CCNK, CCNT2, CCNYL1, CCPG1, CCSER2, CD226, CD4, CD69, CDC14A, CDC42, CDC42BPA, CDC42EP3, CDC42SE2, CDH13, CDK19, CDK6, CDKN1B, CDKN2AIP, CDON, CDV3, CDYL, CELF6, CEMIP, CEP350, CFAP251, CHD1, CHD6, CHD9, CHFR, CHM, CHST8, CHSY1, CIB2, CILK1, CLASP1, CLCN5, CLDN1, CLIP1, CLK2, CLK3, CMPK1, CNIH1, CNNM2, CNOT2, CNR1, CNTN2, CNTN4, CNTNAP2, CNTNAP3, COL11A1, COL12A1, COL15A1, COL19A1, COL1A1, COL1A2, COL22A1, COL2A1, COL3A1, COL4A1, COL4A2, COL4A3, COL4A4, COL4A5, COL5A1, COL5A2, COL5A3, COL6A3, COL7A1, COL9A1, COMMD2, CORO1C, CORO6, CPD, CPEB3, CPEB4, CPNE2, CPNE8, CPS1, CREB1, CREBRF, CREBZF, CRISPLD1, CSF1R, CSNK1G1, CTDSPL, CTDSPL2, CTNND2, CTTNBP2NL, CUL3, CX3CL1, CYBRD1, DAAM1, DAB2IP, DACH1, DAG1, DAGLA, DAZAP1, DAZAP2, DBF4, DBN1, DBT, DCAF12L1, DCAF7, DCBLD2, DCLK1, DCP2, DCUN1D1, DCX, DDX17, DDX21, DDX3X, DENND6A, DERL1, DGKD, DGKH, DHX15, DHX57, DIAPH2, DICER1, DIO2, DIP2B, DKK2, DLG2, DLGAP2, DLL1, DLST, DMD, DMRT3, DMXL2, DNAJC13, DNAJC19, DNM3, DNMT3A, DNMT3B, DOCK10, DOCK4, DOCK7, DOLPP1, DOP1A, DPP10, DPY19L3, DPYSL2, DPYSL4, DTL, DUSP2, DUSP5, DUSP9, DYNC1LI1, DYNC1LI2, E2F5, E2F7, EBF3, EDC3, EDEM1, EED, EFNB2, EGR3, EHBP1, EHD2, EIF1AX, EIF3A, EIF3J, EIF4A2, EIF4E2, EIF4G3, EIF5A2, ELAVL2, ELF2, ELMO1, ELMO2, ELMOD1, ELOVL5, EML4, EML5, EMP1, EN1, EN2, ENAH, ENKUR, EP300, EPB41L1, EPC2, EPHA3, EPHA4, EPHA8, ERC2, ERP44, ESR1, ETF1, ETS1, ETV6, EXOC5, EYA4, FAM13B, FAM167A, FAM241A, FAM3C, FAM76A, FANCI, FAT2, FBN1, FBN2, FBXL2, FBXO10, FBXO11, FBXO28, FBXO30, FBXO33, FBXW7, FBXW9, FCHO2, FEM1C, FERMT2, FGD6, FGFR3, FHIP1B, FIGN, FKBP1A, FLRT2, FLRT3, FMR1, FNDC3A, FNDC3B, FOS, FOXA1, FOXJ2, FOXK1, FOXN2, FOXP1, FRAS1, FRMD4A, FSTL1, FUT8, G3BP2, GAB1, GAB2, GABBR2, GABRA1, GABRB3, GABRG1, GALNT13, GALNT3, GALNT7, GAPVD1, GARRE1, GAS7, GATA6, GATM, GDPD5, GHITM, GID4, GK5, GLCE, GLIS2, GLS, GMFB, GNAI2, GNAI3, GNAO1, GNAZ, GNB1, GNG12, GOLGA7, GPAM, GPBP1, GPD1L, GPD2, GPR158, GPR37, GPR85, GPX7, GRB10, GREM1, GRHL2, GRIA2, GRIK3, GRK2, GRM1, GRM4, GRM5, GSE1, GUCY1A2, GYG1, HAPLN1, HAPSTR1, HAS3, HBEGF, HBP1, HCN3, HCN4, HDAC4, HDIP1, HECA, HECTD2, HECW1, HEY2, HIC2, HIF3A, HIPK1, HIVEP1, HIVEP2, HLF, HMCN1, HMGB2, HMGCR, HMGCS1, HMGN3, HNF4G, HNRNPA1, HNRNPH1, HNRNPUL1, HOOK1, HOXA1, HOXA11, HOXB3, HOXC10, HOXC4, HOXC8, HOXD10, HPCAL4, HS3ST2, HS3ST3B1, HSDL2, HSP90B1, HTR5A, HTR7, HYCC2, IFI30, IGF1, IGF2BP2, IGSF11, IKZF1, IL19, IL1A, IL22RA2, ILF3, IMPDH1, INA, INHBB, INO80, INPP5A, INPP5E, INSIG1, INSYN2A, INTS6, IPCEF1, IPO5, IPO8, IREB2, IRF2BPL, IRS2, IRX5, ISL1, ITGA3, ITGA6, ITGB1, ITGB8, ITPKB, ITSN1, JADE2, JAG1, JARID2, JOSD1, KANK1, KAT2B, KBTBD8, KCMF1, KCNA3, KCND2, KCNIP2, KCNIP3, KCTD5, KCTD9, KDM2A, KDM2B, KHDRBS1, KHDRBS2, KIAA0408, KIAA1191, KIAA1217, KIF16B, KIF26B, KIF3B, KIRREL1, KLC1, KLF12, KLF13, KLF15, KLF3, KLF4, KLF6, KLHL2, KLHL25, KLHL5, KMT2A, KMT5A, KMT5B, KMT5C, KPNA1, KPNA4, KPNB1, KRAS, LAMC1, LARP4, LARP4B, LASP1, LBR, LCLAT1, LCORL, LDHA, LDLRAD4, LEF1, LEMD3, LEP, LGI2, LGR4, LHFPL6, LHX6, LIFR, LIMD2, LIMK2, LIN28A, LIN28B, LIN7C, LMBRD2, LMNB1, LMO1, LMO3, LONRF1, LOXL3, LOXL4, LPCAT1, LPL, LPP, LRBA, LRP12, LRRC32, LRRC8D, LRRFIP1, LRRN1, LUC7L3, LUZP1, LYSMD1, LYST, MAGED1, MAGI2, MAMDC2, MAN2A1, MAN2A2, MAP1A, MAP1B, MAP2, MAP2K1, MAP3K10, MAP3K3, MAP4K4, MAPK1, MAPK10, MARCHF5, MAT1A, MAT2A, MATR3, MB21D2, MBNL1, MBNL2, MBOAT2, MCL1, MDGA1, MDGA2, MEAF6, MECP2, MED12L, MED17, MED21, MED8, MEGF8, MEGF9, MEIS2, MET, METAP1, MEX3B, MEX3C, MFAP2, MFAP3, MGAT4A, MID1IP1, MIDEAS, MIDN, MIER3, MIP, MITF, MLF1, MLLT3, MMP14, MOB1A, MOB3C, MORF4L1, MORF4L2, MOSPD1, MRPS25, MSL2, MSS51, MSTN, MTMR12, MTMR4, MTPN, MTURN, MYBL1, MYBL2, MYCN, MYLIP, MYRF, N4BP2L1, NAA15, NAA25, NAA40, NAA50, NAALADL2, NABP2, NACC1, NANP, NAP1L5, NASP, NAV1, NAV2, NAV3, NCAN, NCOA2, NDRG4, NDST1, NEBL, NECTIN1, NET1, NEXMIF, NFAT5, NFATC4, NFIA, NFIB, NIPBL, NKAIN2, NKRF, NKTR, NLGN3, NLK, NMT2, NOTCH1, NOVA1, NPEPPS, NPTN, NPTXR, NPY1R, NR2C2, NR3C1, NR3C2, NR4A2, NR4A3, NR6A1, NRBP1, NREP, NRIP1, NRIP3, NRK, NRN1, NRXN1, NRXN2, NRXN3, NSMAF, NSMCE4A, NTF3, NUDC, NUFIP2, NUMB, NUMBL, NUP50, OBI1, OGT, OLA1, ONECUT2, OSBP, OSBPL11, OSBPL3, OSBPL7, OSBPL8, OSGIN2, OTUD4, OTUD7B, OXR1, OXSR1, OXTR, PABIR1, PACS1, PAG1, PAIP1, PAIP2, PAK1, PALLD, PALM2AKAP2, PALS1, PAM, PAN2, PAN3, PAPOLG, PARG, PATL1, PAWR, PBX3, PCDH8, PCDHA1, PCDHA10, PCDHA11, PCDHA12, PCDHA13, PCDHA2, PCDHA3, PCDHA4, PCDHA5, PCDHA6, PCDHA7, PCDHA8, PCDHA9, PCDHAC1, PCDHAC2, PCGF2, PCGF3, PCNP, PDCD10, PDGFB, PDGFC, PDGFRA, PDGFRB, PDIK1L, PDK4, PDS5A, PEA15, PER1, PER2, PER3, PEX5, PEX5L, PGM1, PHAF1, PHETA1, PHF2, PHF20, PHF20L1, PHF3, PHF6, PHLDA1, PHOX2B, PHTF2, PI15, PI4K2A, PI4K2B, PICALM, PIEZO2, PIK3R3, PITPNM2, PKD2, PKNOX1, PKNOX2, PKP4, PLAG1, PLCG1, PLD5, PLEKHA3, PLP1, PLPP4, PLPPR4, PLXNA1, PMEPA1, PMP22, PNOC, PNRC2, POGLUT2, POGZ, POM121, PPARA, PPARD, PPARGC1A, PPFIA1, PPIC, PPIP5K2, PPM1B, PPM1D, PPM1E, PPME1, PPP1CB, PPP1CC, PPP1R12A, PPP1R12B, PPP1R12C, PPP1R13B, PPP1R15B, PPP1R16B, PPP1R26, PPP1R3D, PPP2CA, PPP2R2A, PPP2R3A, PPP2R5A, PPP3R1, PPP4R3B, PRELID2, PRELP, PRICKLE2, PRKAB2, PRKAR2B, PRKCB, PRKCD, PRKCE, PRKG1, PRLR, PROSER1, PRPF38B, PRTG, PSME4, PTBP3, PTEN, PTP4A1, PTPN9, PTPRA, PTPRZ1, PUM2, PURA, PURB, PXDN, QSER1, RAB11A, RAB11FIP2, RAB15, RAB1A, RAB30, RAB6A, RAB6B, RAB6C, RAB8A, RAB8B, RABEP1, RABGEF1, RAC1, RAD21, RALA, RALGAPA1, RALGAPB, RAN, RANBP10, RAP1B, RAP1GAP, RAP1GDS1, RAPGEF4, RAPGEF5, RAPGEFL1, RARA, RBBP7, RBM24, RBM25, RBMS1, RBMS3, RCBTB1, RELN, RET, REV3L, RFX7, RGS17, RHOQ, RIMBP2, RIMS3, RIMS4, RIN2, RLF, RMND5A, RND1, RND3, RNF103, RNF138, RNF139, RNF145, RNF182, RNF19A, RNF220, RNF34, RNF38, RNF41, RNF6, RNMT, ROBO1, ROBO2, RPS6KA3, RPS6KB1, RRAS, RRP15, RSBN1, RSBN1L, RSPO2, RTF1, RTL3, RTN3, RTN4, RUNX1, RYBP, S100PBP, S1PR1, SACS, SAMD5, SAMD9, SAR1A, SASH1, SATB2, SCAF11, SCAMP5, SCHIP1, SCML1, SCML2, SCN2B, SCOC, SDC2, SEC24A, SEC24C, SEC61A1, SEL1L, SEMA4F, SEMA4G, SEMA6A, SEMA6D, SENP1, SEPHS1, SEPTIN14, SEPTIN3, SERP1, SESTD1, SETD5, SETDB1, SFMBT1, SFPQ, SFRP2, SGCD, SGCZ, SGK1, SGPP1, SH3BP5L, SH3D19, SH3PXD2A, SHANK2, SHC4, SHPRH, SHROOM2, SHTN1, SIK2, SIN3B, SIPA1L2, SIRT1, SIX2, SKAP2, SLBP, SLC10A7, SLC12A2, SLC16A14, SLC16A7, SLC17A6, SLC1A2, SLC24A4, SLC25A25, SLC25A27, SLC25A37, SLC2A3, SLC2A4RG, SLC31A1, SLC38A2, SLC39A9, SLC4A7, SLC5A3, SLC6A1, SLC71A2, SLC9A2, SLC9A6, SLCO1C1, SLCO5A1, SLF2, SLITRK1, SLITRK2, SLITRK5, SMAD7, SMARCC1, SMIM15, SMPD3, SMS, SMTNL2, SNCAIP, SNTB2, SNX24, SNX4, SOBP, SOCS3, SOCS6, SORCS1, SOST, SOWAHA, SOX12, SOX4, SOX5, SOX6, SP1, SP2, SPECC1L, SPEN, SPIRE1, SPOCK3, SPRED1, SPRY1, SPRY4, SPSB4, SPTAN1, SPTLC2, SPTY2D1, SRPK2, SS18L1, SSH2, SSX2IP, ST18, ST8SIA4, STAG2, STAM2, STARD8, STAT5B, STC1, STK17A, STX1A, STXBP1, STYX, SUFU, SUMO2, SUN2, SV2A, SVIL, SVOP, SYBU, SYNE1, SYNGR1, SYNPR, SYT1, SYT13, TAB3, TAC1, TACC1, TAF4, TAF5, TAOK3, TARDBP, TBC1D1, TBC1D15, TBC1D4, TBL1X, TBL1XR1, TBPL1, TCERG1, TCF12, TCHHL1, TCL1A, TDG, TDRD5, TENT4B, TET1, TFAP2C, TFEB, TFEC, TFPI, TFRC, TGFB3, TGFBI, TGFBR1, TGIF1, TGIF2, THAP10, TIMCC, TIMP3, TIPARP, TLL1, TLN2, TLNRD1, TM9SF3, TMCC1, TMED5, TMED9, TMEM109, TMEM127, TMEM132A, TMEM169, TMEM183A, TMEM25, TMEM255A, TMEM263, TMEM43, TMEM65, TMEM94, TMT1A, TMX1, TNFRSF11B, TNFSF11, TNRC6B, TOB2, TOGARAM1, TOM1L1, TOX, TP53INP1, TP53INP2, TPR, TRAK2, TRHDE, TRIB2, TRIM2, TRIM37, TRIM63, TRIM9, TRPS1, TSC22D2, TSHZ1, TSPAN14, TSPAN3, TSPAN7, TTC19, TTC7B, TTYH2, TTYH3, TUBB2A, TUBB2B, UBE2B, UBE2H, UBE2R2, UBE3C, UBL3, UBP1, UBQLN2, UBR3, UGT8, UHRF2, USP31, USP33, USP34, USP42, VAMP2, VAPB, VASH1, VASH2, VAT1, VCPIP1, VEGFA, VEZF1, VGLL4, VOPP1, VPS25, WAPL, WASF1, WDFY1, WDFY3, WDR26, WDR37, WDR47, WDR48, WNT2B, WSB1, XKR6, XYLT1, YBX3, YPEL2, YTHDC1, YTHDF3, YWHAB, YWHAG, YY1, ZBTB10, ZBTB11, ZBTB4, ZBTB40, ZBTB46, ZBTB47, ZBTB5, ZC3H6, ZDHHC17, ZDHHC23, ZDHHC5, ZDHHC7, ZDHHC8, ZEB2, ZER1, ZFAND5, ZFAND6, ZFHX3, ZFHX4, ZFP36, ZFP36L1, ZFP91, ZFPM2, ZFX, ZIC2, ZIC3, ZIC5, ZMAT2, ZMAT4, ZMYM4, ZNF207, ZNF212, ZNF236, ZNF25, ZNF281, ZNF282, ZNF346, ZNF362, ZNF385A, ZNF395, ZNF512B, ZNF567, ZNF615, ZNF644, ZNF654, ZNF800
